Paper: PMC12113261 (part 1 of 3)
Gene lists read by software from the paper's tables and supplementary files (Rummagene). Names were converted to human gene symbols, whatever the organism studied; row order is not kept.

Column: elife-101170-supp12.xlsx-STBin-Unnamed_0
Genes (1404): AARS1 ABCA7 ABCG2 ABHD13 ABHD17C ACADVL ACBD3 ACER3 ACKR2 ACOT11 ACOX3 ACSF2 ACSL4 ACSS2 ACTR10 ACTR3C ACTR6 ACVR2B ADAM12 ADAM17 ADAM19 ADAM32 ADAMTS6 ADD1 ADGRG6 ADM AFF1 AGPAT5 AHR AK4 AKAP12 AKAP17A AKR1B1 ALG12 ALK ALKBH5 ALOX5 AMD1 AMFR AMPD3 ANGPT2 ANKRD10 ANKRD12 ANKRD13D ANKRD26 ANKRD9 ANO1 ANP32B ANXA4 ANXA6 AP2M1 AP2S1 AP3D1 AP3S1 AP4E1 AP5M1 AQP11 ARAP2 ARCN1 ARF1 ARF6 ARFGAP1 ARFGAP2 ARFGAP3 ARFGEF2 ARHGAP26 ARHGAP45 ARID3A ARL1 ARL4A ARL8B ARLN ARRDC3 ASXL2 ATAD1 ATAD2B ATE1 ATG12 ATG13 ATG4B ATG7 ATN1 ATP11A ATP5F1D ATP5MG ATP5MJ ATP5PB ATP5PD ATP6AP2 ATP6V1C1 ATP6V1G1 AUP1 AZI2 BAD BAG5 BANP BASP1 BAZ2A BAZ2B BBIP1 BCAP29 BCAP31 BCAR3 BCKDHA BCL6 BCL9L BECN1 BET1 BET1L BICDL2 BIRC6 BLTP3B BMP1 BMP2K BNIP3L BORCS5 BPNT2 BRD1 BRD10 BRD8 BRK1 BROX BRWD1 BTBD7 BTG1 BZW1 C10orf90 C18orf32 C1QL4 C21orf91 C5orf22 C6orf89 C9 CALCOCO1 CALCOCO2 CALM1 CALR CALU CAMK4 CANT1 CANX CAPN7 CAPRIN1 CARD16 CARD18 CARM1 CARS1 CASC3 CASP4 CBLB CBLL1 CCDC13 CCDC137 CCDC174 CCDC183 CCDC28A CCDC30 CCDC33 CCDC59 CCDC68 CCDC93 CCDC97 CCND3 CCNH CCNL2 CCSAP CCZ1 CD200 CD46 CD59 CD63 CDC42BPB CDC42EP1 CDC50A CDK11A CDK11B CDK19 CDK5RAP3 CDK8 CDKL3 CDKN1A CDO1 CDYL CEBPA CEBPB CEBPG CECR2 CEMIP CEP85 CGA CGB3 CGB5 CGB7 CHAD CHD2 CHERP CHLSN CHMP1B CHMP2A CHMP2B CHODL CHPF CHURC1 CIAO1 CILK1 CIRSR CLCN6 CLCN7 CLIC3 CLIC4 CLIP2 CLIP4 CLK1 CLK4 CLMB CMKLR2 CNBP CNN3 CNOT3 CNOT6L COASY COG3 COG7 COL28A1 COMMD3 COPG1 COPS6 COPZ1 CORIN CORO1B CORO1C CORO2A COTL1 COX5B COX6C COX7B CPD CPSF2 CPSF4 CPSF7 CRAMP1 CREBL2 CREBRF CRIPT CRKL CRYBG1 CRYBG2 CSF2RB CSGALNACT1 CSH1 CSH2 CSNK1E CSNK1G2 CSRNP1 CTBP1 CTC1 CTDNEP1 CTDP1 CTDSP1 CTDSP2 CTSA CTSL CUL4A CUTC CWC15 CWC25 CYB561 CYP8B1 CYREN CYTH1 CYTH2 CYTH3 DAB2 DACT2 DAD1 DAGLB DAPK1 DAZAP1 DCP2 DCPH1 DCTN6 DCUN1D2 DDA1 DDB1 DDIT4 DDX23 DDX24 DDX39A DDX3Y DDX46 DDX6 DEAF1 DEDD DEGS2 DENND10 DENND2D DENND4A DENND5B DENR DERL2 DESI2 DGCR8 DGKA DGKZ DHRSX DHX16 DHX32 DHX8 DIMT1 DISC1 DLST DNAH11 DNAJB6 DNAJC1 DNAJC21 DNAJC8 DNMBP DNTTIP2 DOT1L DPF2 DPH7 DR1 DSE DUS2 DUSP1 DUSP11 DUSP16 DUSP4 DUSP5 DVL3 DYNC1H1 DYNC2I1 DYRK1A DYRK2 EAF1 EBI3 ECH1 ECI1 EDEM1 EDEM2 EDF1 EEF1D EFCAB13 EFHD1 EFHD2 EFS EGLN1 EGLN3 EHD1 EIF1 EIF2B1 EIF2B4 EIF3A EIF3G EIF4B ELL ELL2 ELMO1 ELMOD2 ELOB ELP2 EMSY ENO1 ENTPD1 ENTR1 EP300 EP400 EPAS1 EPG5 EPRS1 EPS8L1 EPS8L2 ERBB2 ERLIN1 ERLIN2 ERO1A ERP44 ERRFI1 ESYT2 ETV3 ETV5 EVA1B EXOC2 EXOC3 EXOSC1 EXT1 EZH1 EZR FAM107B FAM120A FAM120AOS FAM135A FAM151B FAM168A FAM168B FAM193B FAM32A FAM3A FAM3B FAM43A FAM50A FANCA FANCE FBXL3 FBXO3 FBXO42 FBXO9 FBXW5 FCSK FDFT1 FDPS FDX1 FHIP2B FKBP8 FLCN FLT1 FLVCR2 FNBP4 FNDC3A FNIP1 FOXJ2 FOXO3 FRMD4A FRMD6 FSTL3 FTL FUBP3 FUCA2 FYTTD1 FZR1 GABARAP GABARAPL1 GABPA GAK GALE GALNT2 GALNT3 GANAB GAPDH GAPVD1 GARRE1 GASK1A GATA2 GATAD1 GBA1 GBA2 GCNT1 GDF15 GDI1 GDPD5 GFOD2 GFPT2 GGA1 GGA3 GID8 GIGYF1 GINM1 GLCE GLIS3 GLRX GLRX3 GLYR1 GMCL1 GNAI2 GNG5 GNS GOLGA1 GOLGA2 GOLGA3 GOLGA4 GOLGA5 GOLPH3 GOLT1A GOLT1B GORASP1 GORASP2 GPANK1 GPBP1L1 GPC3 GPC5 GPR107 GPR137 GPR146 GPX4 GRAMD1A GRAMD1B GRB7 GRHL1 GRIK1 GSTA3 GSTA4 GTF2A1 GTF2I GTF2IRD1 GTPBP1 GUK1 H1-0 H1-10 H1-2 H1-3 H1-4 H2AJ H2BC15 H4C8 HACL2 HAUS6 HBP1 HDAC1 HDAC2 HEG1 HEMK1 HERC3 HES2 HEXIM1 HGS HILPDA HINT3 HIPK3 HK2 HM13 HMG20B HMGCL HMGCS1 HNRNPA0 HNRNPK HNRNPM HNRNPU HNRNPUL1 HNRNPUL2 HOOK2 HP1BP3 HPCAL1 HPS3 HRH1 HS3ST3B1 HSD17B13 HSD3B1 HSDL1 HSPA4 HSPA5 HTRA1 HYCC2 HYOU1 IDH2 IDI1 IER2 IER3 IER3IP1 IER5 IER5L IFNGR1 IFNGR2 IGF2BP2 IGSF3 IGSF5 IKZF5 IL1R1 IL1R2 IL1RAP IL4R ILKAP IMPA2 ING4 INHA INHBA INO80C INPP5A INPP5B INSIG1 INSR INTS1 INTS10 INTS11 INTS2 IRF2BP2 ISCU IST1 ITGA5 ITGB3 ITPRID2 IWS1 IZUMO4 JADE2 JPT2 JTB JUNB JUND KAT6A KAT7 KAT8 KCNA7 KCTD13 KDELR2 KDM7A KHSRP KIF17 KIF27 KIF5B KISS1 KLC1 KLF4 KLHL24 KLHL5 KLRD1 KMT2B KMT2E KRT10 KXD1 KYAT1 KYNU LAMP1 LAPTM4A LARP1B LARP4B LDHA LDLR LEMD2 LEMD3 LEP LEPR LEPROTL1 LIFR LIG3 LIMCH1 LIMD1 LIN7C LMAN1 LMTK2 LNPEP LONP1 LPIN2 LRRC1 LRRC47 LRRC59 LRRFIP2 LSM14B LSM7 LSS LVRN LYSMD3 MAEA MAFF MAFG MAFK MAN1C1 MAN2A2 MAN2C1 MANF MAOA MAP2K2 MAP2K7 MAP3K19 MAP3K9 MAPK6 MAPK8IP3 MAPK9 MARCKS MARF1 MARK3 MBD1 MBD2 MBD4 MBD6 MBTPS1 MCC MCCC1 MCEE MCFD2 MCM3AP MCOLN1 MCPH1 MEAK7 MED13L MED6 MED8 METRNL METTL6 MFN1 MFSD12 MFSD2A MGAT1 MGAT4C MIA2 MIA3 MIB2 MICU3 MIF MIMS1 MIS12 MKLN1 MKNK2 MKRN2 MLLT10 MLX MMAB MMP24OS MNMIP1 MOB2 MOGS MORC2 MORN3 MOSPD2 MPLKIP MRFAP1 MRPL20 MRPS11 MRPS15 MRRF MSL1 MSL2 MSMO1 MTFR1 MTG2 MTIF3 MTMR14 MTMR4 MTMR6 MTNR1B MTPN MTRES1 MTSS2 MVD MVK MYCN MYDGF MYLIP MYNN MYOF MZF1 N4BP2L2 NAA30 NACA NADK NANS NARF NARS1 NAT9 NAXD NBPF11 NCF4 NCKAP1 NCOA6 NCOR2 NDRG1 NDUFA13 NDUFA6 NDUFB1 NDUFC2 NDUFS1 NDUFS2 NDUFS6 NDUFS7 NDUFV2 NEB NECAP2 NECTIN4 NEK7 NELFCD NEURL1 NFE2L1 NFIL3 NFKBIZ NFRKB NFXL1 NGLY1 NIBAN2 NMT1 NOL7 NOP10 NOP14 NOS3 NPAS3 NPEPPS NPFFR2 NPIPB2 NPIPB5 NR2C2 NRBP1 NSMCE4A NT5C2 NT5E NTF4 NUB1 NUDT22 NUP50 NUP58 NXNL2 OARD1 OAZ1 OBSL1 OCEL1 OGA OGDH OSBP OSBPL2 OSER1 OSMR OSTC OTUD3 OTUD5 P4HB PA2G4 PAFAH1B2 PANK3 PAPPA2 PAQR3 PARK7 PATL1 PAXBP1 PCBP1 PCDH1 PCID2 PCMTD2 PCNP PCP4 PDAP1 PDCD4 PDCD6IP PDE4D PDIA3 PDIA4 PDIA6 PDPK1 PDXK PELI1 PET100 PEX1 PEX10 PEX26 PEX3 PFDN2 PFKL PFKP PGAM1 PGAP6 PGK1 PGM2 PGM3 PGRMC2 PHACTR2 PHF1 PHF12 PHF2 PHF8 PHLDA3 PHLDB2 PHPT1 PHRF1 PICK1 PIH1D1 PIK3C2B PIM3 PIP4K2C PIP5K1C PJA2 PKIG PLCB3 PLCG2 PLCL2 PLEC PLEKHA5 PLEKHA6 PLEKHH1 PLEKHM2 PLIN2 PLIN3 PLPP5 PLXNA3 PMPCA PNKD PNRC1 POLDIP3 POLI POLM POLR2F POLR2H POMP PPIB PPIL2 PPIL3 PPM1A PPP1R12C PPP1R14B PPP1R15A PPP1R15B PPP1R1C PPP1R3B PPP2R2D PPP2R5E PPP4C PPP4R2 PPP5C PPT1 PRDM15 PRDX4 PRDX6 PREP PRKD3 PRLR PROCR PRPF3 PRPF8 PRRC1 PRRG1 PRSS8 PSG1 PSG11 PSG2 PSG3 PSG4 PSG5 PSG6 PSG7 PSG8 PSMA2 PSMB6 PSMC5 PSMD4 PSPC1 PTDSS2 PTEN PTGDS PTGES3 PTP4A2 PTPN21 PTPN23 PTTG1IP PURB PUS10 PWWP2B QKI RAB11A RAB14 RAB18 RAB1A RAB3D RAB5C RAB6A RAB7A RABAC1 RABIF RAD9A RAE1 RALB RANBP2 RANBP3 RANGAP1 RAP2C RASA1 RASSF8 RB1CC1 RBM22 RBM25 RBM28 RBM3 RBM33 RBM7 RBSN RBX1 RCC1 RDH13 RDX REEP3 RELL1 RER1 REST RFESD RFK RGPD5 RHBDF1 RHOA RHOB RHOBTB3 RHOT1 RIMKLB RIMOC1 RING1 RIOK3 RIOX2 RLF RNF112 RNF114 RNF135 RNF141 RNF169 RNF185 RNF214 RNF6 RNF7 RNMT RPL37A RPRD1B RPS27L RPS6KA3 RRP36 RSBN1 RTCB RUBCN RUFY1 RUVBL1 RUVBL2 RYBP S100A11 S100A6 S100A9 SACK1D SAFB SAFB2 SAMD4B SAR1B SART1 SASH1 SAT1 SAT2 SAV1 SBDS SBF2 SBNO2 SCAF1 SCAMP3 SCAMP4 SCARB1 SCCPDH SCD SCFD1 SCIN SDF2L1 SDF4 SDHA SDHB SEC11C SEC16A SEC22B SEC23A SEC23IP SEC31A SEC61A1 SEC61B SEC61G SEC62 SEC63 SEL1L SELENOO SELENOS SEM1 SEMA3B SEMA4B SERAC1 SERINC3 SERP1 SESTD1 SET SETX SF3A1 SF3B2 SF3B6 SFXN3 SGF29 SGPP1 SGSM2 SGTA SH2D5 SH3BGRL3 SH3BP5 SH3GL1 SH3KBP1 SH3PXD2A SH3TC1 SHANK2 SHARPIN SHC1 SIGLEC6 SIPA1L1 SIRT7 SKAP2 SKIC3 SKIC8 SLAIN2 SLC11A2 SLC16A3 SLC23A2 SLC25A30 SLC26A11 SLC26A6 SLC2A1 SLC2A11 SLC30A2 SLC30A5 SLC35E1 SLC35F2 SLC37A1 SLC38A1 SLC38A10 SLC38A2 SLC39A7 SLC39A8 SLC66A2 SLC6A8 SLC71A1 SLC7A1 SLC7A2 SLC7A5 SLTM SMAD7 SMARCA4 SMARCA5 SMARCB1 SMCR8 SMS SNAP23 SNAP29 SNIP1 SNRNP200 SNRNP70 SNRPA1 SNX10 SOCS7 SON SORBS1 SOS2 SP3 SPAG16 SPATA9 SPCS1 SPCS2 SPCS3 SPECC1L SPEN SPIN1 SPNS1 SPON2 SPPL3 SPRY4 SPTLC3 SPTY2D1 SQLE SRCAP SREBF1 SREBF2 SRP14 SRP54 SRPK2 SRPRA SRRM1 SRRM2 SRSF5 SRSF9 SS18L1 SSR1 SSR2 SSR4 SSU72 ST13 ST3GAL1 STAM STAM2 STARD4 STAT5B STIP1 STK10 STK11 STRA6 STRIP1 STRN4 STT3A STUB1 STX10 STX11 STX16 STX18 STX3 STXBP1 SUMF2 SUMO2 SUPT5H SURF1 SURF4 SVEP1 SWT1 SYDE1 SYF2 SYMPK SYVN1 SZRD1 TADA1 TAF1 TAF13 TAF15 TAF7 TASOR2 TBC1D1 TBC1D15 TBC1D17 TBC1D2 TBC1D20 TBC1D2B TBCE TBL1XR1 TBL2 TBX20 TCAF2 TCEA1 TCF25 TDP2 TECR TEKTIP1 TENT5A TERF2IP TEX30 TFAP2A TFPI TFPI2 TGFB1 TGIF1 TGM2 THAP5 THRAP3 THUMPD1 TICAM2 TIGD2 TIMM10B TIMMDC1 TIMP2 TINCR TJP3 TKT TM2D3 TM9SF2 TMBIM1 TMCO4 TMED10 TMED2 TMED4 TMED7 TMED9 TMEM106B TMEM117 TMEM134 TMEM138 TMEM167A TMEM181 TMEM184B TMEM208 TMEM214 TMEM258 TMEM259 TMEM265 TMEM38B TMEM39A TMEM39B TMEM41B TMEM45A TMEM50A TMEM50B TMEM91 TMF1 TNFRSF12A TNIP1 TNS3 TOLLIP TOMM20 TOPORS TP53INP1 TPBG TPCN1 TPP1 TRABD TRAF2 TRAM2 TRAPPC3 TRIB1 TRIM14 TRIM25 TRIM66 TRIP11 TRIP4 TRMU TRNAU1AP TRPC4AP TSC1 TSC2 TSLIG1 TSNAX TSPAN13 TSPYL1 TTBK2 TTC3 TUBGCP2 TUG1 TULP4 TWF1 TWIST1 TXNDC11 U2AF2 UBA1 UBA2 UBA6 UBC UBE2I UBE2J2 UBE2K UBE2Q2 UBE2W UBE3B UBN2 UBTF UBXN1 UBXN4 UFM1 UFSP2 UGDH UGGT1 ULK1 UMAD1 UNC50 UNKL UPF1 UPP1 UQCR10 UQCRC1 UQCRQ USP20 USP3 USP34 USP43 USP46 USP48 UTP18 UVSSA VAC14 VAMP3 VAMP7 VCPIP1 VCPKMT VDAC1 VEGFB VEZF1 VGLL3 VHL VPS26A VPS37A VPS41 VPS51 VPS53 VRK3 VTI1B WASHC1 WASHC4 WBP2 WDFY2 WDR20 WDR45B WDR48 WDR82 WDR91 WHAMM WIPF2 WIPI2 WSB1 WWTR1 XRRA1 YIPF2 YIPF3 YIPF5 YIPF6 YJU2B YOD1 YTHDF1 YY1 ZBTB17 ZBTB21 ZBTB34 ZBTB43 ZC3H14 ZC3H18 ZC3H3 ZC3H6 ZC3H7A ZCCHC2 ZFAT ZFP36L2 ZFP91 ZNF143 ZNF160 ZNF175 ZNF212 ZNF24 ZNF28 ZNF281 ZNF326 ZNF331 ZNF398 ZNF468 ZNF525 ZNF611 ZNF638 ZNF703 ZNF706 ZNF746 ZNF770 ZNF800 ZNF83 ZNF830 ZNRF2

Column: elife-101170-supp12.xlsx-STBin-gene
Genes (1812): AARS1 ABCA7 ABCC2 ABCG2 ABHD13 ABHD17C ABHD5 ABTB2 ACADVL ACAT2 ACBD3 ACER2 ACER3 ACKR2 ACOT11 ACOX3 ACSF2 ACSL4 ACSS2 ACTR10 ACTR1A ACTR3C ACTR6 ACVR2B ADAM12 ADAM17 ADAM19 ADAM32 ADAMTS6 ADD1 ADGRG6 ADM AFF1 AFTPH AGPAT5 AHR AK4 AKAP12 AKAP17A AKR1B1 ALG12 ALK ALKBH5 ALOX5 AMBRA1 AMD1 AMDHD2 AMFR AMMECR1 AMPD3 ANAPC7 ANGPT2 ANKRD10 ANKRD12 ANKRD13A ANKRD13D ANKRD26 ANKRD9 ANO1 ANO10 ANP32B ANXA4 ANXA6 AP1B1 AP2M1 AP2S1 AP3D1 AP3S1 AP4E1 AP5M1 AP5Z1 APOBR AQP11 ARAP2 ARCN1 ARF1 ARF6 ARFGAP1 ARFGAP2 ARFGAP3 ARFGEF2 ARFIP2 ARHGAP24 ARHGAP26 ARHGAP30 ARHGAP45 ARHGEF12 ARID3A ARID3B ARL1 ARL4A ARL5A ARL8B ARLN ARRDC3 ASXL2 ATAD1 ATAD2B ATAD3B ATE1 ATG12 ATG13 ATG2B ATG4B ATG7 ATN1 ATOSA ATP10D ATP11A ATP1B1 ATP2B4 ATP2C2 ATP5F1D ATP5MG ATP5MJ ATP5PB ATP5PD ATP6AP2 ATP6V0A1 ATP6V0B ATP6V0D1 ATP6V1C1 ATP6V1G1 ATXN7 AUP1 AZI2 B3GNT5 BACE2 BACH1 BAD BAG5 BANP BASP1 BAZ2A BAZ2B BBIP1 BCAP29 BCAP31 BCAR3 BCAS3 BCKDHA BCL6 BCL9L BCORL1 BECN1 BET1 BET1L BICDL2 BIRC6 BLNK BLTP2 BLTP3B BMAL2 BMP1 BMP2K BNIP3L BORCS5 BPGM BPNT2 BRD1 BRD10 BRD8 BRK1 BROX BRWD1 BTBD7 BTG1 BZW1 C10orf90 C18orf32 C1QTNF1 C1orf115 C21orf91 C2orf72 C5orf22 C6orf89 C9 CACUL1 CALCOCO1 CALCOCO2 CALM1 CALR CALU CAMK4 CAMSAP2 CANT1 CANX CAP2 CAPN6 CAPN7 CAPRIN1 CARD14 CARD16 CARD18 CARM1 CARS1 CASC3 CASP4 CATSPERB CBLB CBLL1 CCAR2 CCDC13 CCDC137 CCDC174 CCDC183 CCDC186 CCDC28A CCDC30 CCDC33 CCDC34 CCDC59 CCDC68 CCDC93 CCDC97 CCND3 CCNH CCNL2 CCNY CCSAP CCZ1 CD200 CD46 CD59 CD63 CD99L2 CDC42BPB CDC42EP1 CDC50A CDK11A CDK11B CDK19 CDK5RAP3 CDK8 CDKL3 CDKN1A CDO1 CDYL CEBPA CEBPB CEBPG CECR2 CEMIP CEP68 CEP85 CGA CGB3 CGB5 CGB7 CHAD CHD2 CHERP CHFR CHLSN CHMP1B CHMP2A CHMP2B CHODL CHPF CHSY1 CHURC1 CIAO1 CILK1 CIRSR CLCN6 CLCN7 CLIC3 CLIC4 CLIP1 CLIP2 CLIP4 CLK1 CLK4 CLMB CLN3 CMKLR2 CNBP CNN3 CNOT3 CNOT6L CNST COASY COBLL1 COG3 COG7 COL28A1 COMMD3 COPB2 COPE COPG1 COPS6 COPZ1 COQ10B CORIN CORO1B CORO1C CORO2A COTL1 COX19 COX5B COX6C COX7A2L COX7B CPD CPEB4 CPSF2 CPSF4 CPSF7 CRAMP1 CREB3L2 CREBL2 CREBRF CRIPT CRKL CRYBG1 CRYBG2 CSF2RB CSGALNACT1 CSH1 CSH2 CSNK1E CSNK1G2 CSNK2A2 CSRNP1 CTBP1 CTC1 CTDNEP1 CTDP1 CTDSP1 CTDSP2 CTSA CTSL CUL4A CUTC CWC15 CWC25 CYB561 CYP11A1 CYP19A1 CYP8B1 CYREN CYTH1 CYTH2 CYTH3 DAB2 DACT2 DAD1 DAGLB DAP DAP3 DAPK1 DAZAP1 DCP2 DCPH1 DCTN6 DCUN1D2 DDA1 DDB1 DDI2 DDIT4 DDX23 DDX24 DDX39A DDX3Y DDX46 DDX6 DEAF1 DEDD DEDD2 DEGS2 DENND10 DENND2D DENND4A DENND5B DENR DEPDC1B DEPP1 DERL2 DESI2 DGCR8 DGKA DGKZ DHRS9 DHRSX DHX16 DHX29 DHX32 DHX35 DHX8 DIMT1 DISC1 DLGAP2 DLST DNAH11 DNAJB6 DNAJB9 DNAJC1 DNAJC21 DNAJC3 DNAJC5 DNAJC8 DNMBP DNTTIP2 DOCK11 DOT1L DPF2 DPH7 DR1 DSE DUS2 DUSP1 DUSP11 DUSP16 DUSP4 DUSP5 DVL3 DYNC1H1 DYNC2I1 DYRK1A DYRK2 DYSF EAF1 EBI3 ECH1 ECI1 EDEM1 EDEM2 EDEM3 EDF1 EEF1D EFCAB13 EFHD1 EFHD2 EFS EGFR EGLN1 EGLN3 EHD1 EHD3 EIF1 EIF2B1 EIF2B4 EIF3A EIF3G EIF4B EIF4H ELL ELL2 ELMO1 ELMOD2 ELOB ELOVL7 ELP2 EML2 EMSY ENG ENGASE ENO1 ENTPD1 ENTR1 EP300 EP400 EPAS1 EPG5 EPHB4 EPRS1 EPS8L1 EPS8L2 ERBB2 ERGIC1 ERLIN1 ERLIN2 ERO1A ERP44 ERRFI1 ERVV-1 ERVW-1 ESYT2 ETV3 ETV4 ETV5 EVA1B EXOC2 EXOC3 EXOSC1 EXT1 EZH1 EZR FAM107B FAM120A FAM120AOS FAM131A FAM135A FAM151B FAM156A FAM168A FAM168B FAM193B FAM32A FAM3A FAM3B FAM43A FAM50A FANCA FANCE FBRS FBXL3 FBXO3 FBXO42 FBXO9 FBXW5 FBXW7 FCSK FDFT1 FDPS FDX1 FGD6 FHDC1 FHIP2B FKBP8 FLCN FLT1 FLVCR2 FNBP1 FNBP4 FNDC3A FNIP1 FOXJ2 FOXO3 FPGS FRMD4A FRMD6 FRRS1 FSTL3 FTL FUBP3 FUCA2 FURIN FYTTD1 FZR1 GABARAP GABARAPL1 GABPA GADD45G GAK GALE GALNT2 GALNT3 GANAB GAPDH GAPVD1 GARRE1 GASK1A GATA2 GATAD1 GATAD2A GBA1 GBA2 GCAT GCNT1 GDA GDF15 GDI1 GDPD5 GFOD2 GFPT2 GGA1 GGA3 GID8 GIGYF1 GIGYF2 GINM1 GJB7 GLCE GLDN GLIS3 GLRX GLRX3 GLTP GLYR1 GMCL1 GMEB1 GMEB2 GNAI2 GNG5 GNPTG GNS GOLGA1 GOLGA2 GOLGA3 GOLGA4 GOLGA5 GOLPH3 GOLT1A GOLT1B GORASP1 GORASP2 GOSR2 GPANK1 GPBP1L1 GPC3 GPC5 GPR107 GPR137 GPR146 GPR157 GPS2 GPT2 GPX4 GRAMD1A GRAMD1B GRAMD2B GRB7 GREM2 GRHL1 GRHL2 GRIK1 GSE1 GSTA3 GSTA4 GTF2A1 GTF2I GTF2IRD1 GTPBP1 GUK1 GULP1 H1-0 H1-10 H1-2 H1-3 H1-4 H2AC6 H2AJ H2AZ2 H2BC15 H3C12 H4C8 HACL2 HAUS6 HBP1 HCFC2 HDAC1 HDAC2 HDAC5 HDLBP HEG1 HEMK1 HERC3 HERPUD1 HES2 HEXIM1 HGS HIBADH HID1 HILPDA HINT3 HIPK3 HK2 HM13 HMG20B HMGCL HMGCS1 HMOX1 HNRNPA0 HNRNPK HNRNPM HNRNPU HNRNPUL1 HNRNPUL2 HOOK2 HOPX HP1BP3 HPCAL1 HPS3 HRH1 HS3ST3B1 HSD17B1 HSD17B7 HSD3B1 HSDL1 HSPA4 HSPA5 HSPB1 HSPBAP1 HTRA1 HYCC2 HYOU1 ID3 IDH2 IDH3A IDI1 IER2 IER3 IER3IP1 IER5 IER5L IFNGR1 IFNGR2 IGF2BP2 IGF2R IGSF3 IGSF5 IKZF5 IL1R1 IL1R2 IL1RAP IL4R ILKAP IMPA2 ING4 INHA INHBA INO80C INPP5A INPP5B INSIG1 INSL4 INSR INTS1 INTS10 INTS11 INTS2 IPPK IQSEC1 IRAK4 IRF2BP2 ISCU IST1 ITCH ITGA5 ITGB3 ITPRID2 IWS1 IZUMO4 JADE2 JMY JPT2 JTB JUNB JUND KAT6A KAT7 KAT8 KCNA7 KCTD13 KDELR2 KDM6A KDM7A KHSRP KIAA0232 KIF13A KIF17 KIF21A KIF27 KIF2A KIF5B KISS1 KLC1 KLF4 KLHL21 KLHL24 KLHL5 KLHL8 KLRD1 KMO KMT2B KMT2C KMT2E KPNA6 KRABD1 KRT10 KXD1 KYAT1 KYNU LAMP1 LAPTM4A LARP1B LARP4B LDHA LDLR LEMD2 LEMD3 LEP LEPR LEPROTL1 LGR4 LIFR LIG3 LIMCH1 LIMD1 LIN7C LMAN1 LMTK2 LNPEP LONP1 LONP2 LPIN2 LRP11 LRRC1 LRRC47 LRRC59 LRRFIP2 LRSAM1 LSM14B LSM4 LSM7 LSS LVRN LYN LYPLA1 LYSMD3 MACROH2A1 MAEA MAFF MAFG MAFK MAML3 MAN1A2 MAN1C1 MAN2A2 MAN2C1 MANF MAOA MAP1LC3B MAP2K2 MAP2K7 MAP3K19 MAP3K8 MAP3K9 MAPK6 MAPK8IP3 MAPK9 MARCKS MARF1 MARK2 MARK3 MBD1 MBD2 MBD4 MBD6 MBTPS1 MC1R MCC MCCC1 MCEE MCFD2 MCM3AP MCMBP MCOLN1 MCPH1 MCUR1 MEAK7 MED13 MED13L MED6 MED8 METRNL METTL6 MEX3D MFN1 MFSD12 MFSD2A MGAT1 MGAT4C MIA2 MIA3 MIB2 MICU3 MIDN MIF MIMS1 MIS12 MKLN1 MKNK2 MKRN2 MLLT10 MLLT6 MLX MMAB MMP24OS MNMIP1 MOB2 MOGS MORC2 MORN3 MOSPD2 MPLKIP MREG MRFAP1 MROH1 MRPL20 MRPS11 MRPS15 MRRF MSANTD2 MSL1 MSL2 MSMO1 MTFR1 MTG2 MTIF3 MTM1 MTMR10 MTMR14 MTMR4 MTMR6 MTNR1B MTPN MTRES1 MTSS1 MTSS2 MTUS1 MVD MVK MXD1 MXI1 MYCBP MYCN MYDGF MYLIP MYNN MYO5B MYOF MZF1 N4BP1 N4BP2L2 NAA30 NACA NADK NANS NAPA NARF NARS1 NAT9 NAXD NBPF11 NCF4 NCKAP1 NCOA3 NCOA4 NCOA6 NCOR2 NDRG1 NDUFA13 NDUFA6 NDUFB1 NDUFB9 NDUFC2 NDUFS1 NDUFS2 NDUFS6 NDUFS7 NDUFV2 NEB NEBL NECAP2 NECTIN3 NECTIN4 NEK7 NELFCD NEURL1 NFE2L1 NFIL3 NFKBIA NFKBIZ NFRKB NFXL1 NGLY1 NHSL1 NIBAN2 NMT1 NOL7 NOP10 NOP14 NOS3 NPAS3 NPEPPS NPFFR2 NPIPB2 NPIPB5 NPLOC4 NR2C2 NR2F6 NRBF2 NRBP1 NRDC NRF1 NSF NSMCE4A NT5C2 NT5E NTF4 NUB1 NUCB2 NUDT22 NUP188 NUP50 NUP58 NUS1 NXF1 NXNL2 OARD1 OAZ1 OBSL1 OCEL1 OGA OGDH OPHN1 OSBP OSBPL2 OSER1 OSMR OSTC OSTM1 OTUD3 OTUD5 P4HB PA2G4 PACSIN2 PAFAH1B2 PAK1 PANK3 PAPPA2 PAQR3 PARK7 PATL1 PAXBP1 PCBP1 PCDH1 PCID2 PCMTD2 PCNP PCP4 PDAP1 PDCD4 PDCD6IP PDE4D PDE7A PDIA3 PDIA4 PDIA6 PDLIM2 PDPK1 PDXK PEG3 PELI1 PET100 PEX1 PEX10 PEX26 PEX3 PFDN2 PFKL PFKP PGAM1 PGAP6 PGBD2 PGCKA1 PGK1 PGM2 PGM3 PGRMC2 PHACTR2 PHF1 PHF12 PHF2 PHF8 PHLDA2 PHLDA3 PHLDB2 PHOSPHO1 PHPT1 PHRF1 PI4KA PICK1 PIGA PIGH PIH1D1 PIK3AP1 PIK3C2A PIK3C2B PIM3 PIP4K2C PIP5K1C PITPNA PJA2 PKIG PLCB3 PLCG2 PLCL2 PLCXD1 PLEC PLEKHA5 PLEKHA6 PLEKHH1 PLEKHM2 PLIN2 PLIN3 PLPP5 PLXNA3 PMPCA PNCK PNKD PNPLA8 PNRC1 POLDIP3 POLI POLM POLR2F POLR2H POMP PPARD PPFIA1 PPIB PPIL2 PPIL3 PPM1A PPM1D PPP1CB PPP1R12C PPP1R14B PPP1R15A PPP1R15B PPP1R1C PPP1R3B PPP2R2D PPP2R3B PPP2R5E PPP4C PPP4R2 PPP4R3A PPP5C PPT1 PRCC PRDM15 PRDX4 PRDX6 PREP PREX1 PRKAG2 PRKCA PRKCE PRKCZ PRKD3 PRLR PROCR PROSER1 PRPF3 PRPF8 PRRC1 PRRC2C PRRG1 PRSS8 PSG1 PSG11 PSG2 PSG3 PSG4 PSG5 PSG6 PSG7 PSG8 PSMA2 PSMA6 PSMB6 PSMC5 PSMC6 PSMD13 PSMD2 PSMD4 PSMD6 PSMD7 PSPC1 PTDSS1 PTDSS2 PTEN PTGDS PTGES3 PTP4A2 PTPN21 PTPN23 PTTG1IP PURB PUS10 PWWP2B QKI QSOX1 RAB11A RAB11FIP5 RAB14 RAB18 RAB1A RAB2A RAB31 RAB3D RAB3GAP1 RAB5C RAB6A RAB7A RAB8B RAB9A RABAC1 RABEP2 RABIF RABL6 RAD21 RAD9A RAE1 RAI14 RALB RANBP2 RANBP3 RANBP9 RANGAP1 RAP2C RASA1 RASAL2 RASSF8 RB1CC1 RBBP6 RBM15 RBM22 RBM25 RBM28 RBM3 RBM33 RBM7 RBMS1 RBSN RBX1 RCC1 RDH11 RDH13 RDX REEP3 RELL1 RER1 REST REV3L RFESD RFK RGPD2 RGPD5 RHBDF1 RHBDL2 RHOA RHOB RHOBTB1 RHOBTB3 RHOT1 RICTOR RIMKLB RIMOC1 RING1 RIOK3 RIOX2 RIPK2 RLF RNASEK RNF11 RNF111 RNF114 RNF135 RNF14 RNF169 RNF185 RNF214 RNF6 RNF7 RNMT RPL37A RPRD1B RPS27L RPS6KA3 RPS6KA5 RRAGC RRBP1 RRP36 RSBN1 RSBN1L RTCB RUBCN RUFY1 RUVBL1 RUVBL2 RYBP S100A11 S100A6 S100A9 SACK1D SAFB SAFB2 SAMD4B SAR1B SART1 SASH1 SAT1 SAT2 SAV1 SBDS SBF2 SBNO2 SCAF1 SCAMP3 SCAMP4 SCARB1 SCCPDH SCD SCFD1 SCIN SCYL1 SCYL2 SDC1 SDF2L1 SDF4 SDHA SDHB SEC11C SEC16A SEC22B SEC23A SEC23IP SEC24A SEC24C SEC24D SEC31A SEC61A1 SEC61B SEC61G SEC62 SEC63 SECISBP2L SEL1L SELENOO SELENOS SELENOT SEM1 SEMA3B SEMA4B SEMA7A SERAC1 SERINC3 SERINC5 SERP1 SESN1 SESTD1 SET SETX SF3A1 SF3B2 SF3B6 SFXN3 SGF29 SGK1 SGPP1 SGSM2 SGTA SH2D5 SH3BGRL3 SH3BP5 SH3GL1 SH3GLB2 SH3KBP1 SH3PXD2A SH3TC1 SH3TC2 SHANK2 SHARPIN SHC1 SIAH1 SIGLEC6 SIN3B SIPA1L1 SIPA1L2 SIRT7 SKAP2 SKIC3 SKIC8 SLAIN2 SLC11A2 SLC16A3 SLC19A2 SLC1A4 SLC23A2 SLC25A16 SLC25A25 SLC25A30 SLC25A39 SLC26A11 SLC26A6 SLC2A1 SLC2A11 SLC30A2 SLC30A5 SLC33A1 SLC35E1 SLC35F2 SLC37A1 SLC38A1 SLC38A10 SLC38A2 SLC39A7 SLC39A8 SLC3A2 SLC43A2 SLC44A1 SLC5A6 SLC60A2 SLC66A2 SLC6A8 SLC71A1 SLC7A1 SLC7A2 SLC7A5 SLTM SMAD7 SMARCA4 SMARCA5 SMARCB1 SMCR8 SMS SNAP23 SNAP29 SNIP1 SNRNP200 SNRNP70 SNRPA SNRPA1 SNX10 SNX13 SNX8 SOCS7 SON SORBS1 SOS2 SP3 SPAG16 SPATA13 SPATA9 SPCS1 SPCS2 SPCS3 SPDYA SPECC1L SPEN SPIN1 SPIRE2 SPNS1 SPON2 SPPL3 SPRY4 SPTLC1 SPTLC3 SPTSSA SPTY2D1 SQLE SRCAP SREBF1 SREBF2 SRP14 SRP19 SRP54 SRPK2 SRPRA SRRM1 SRRM2 SRSF5 SRSF9 SS18L1 SSR1 SSR2 SSR3 SSR4 SSU72 ST13 ST3GAL1 ST3GAL4 STAG1 STAM STAM2 STARD4 STAT5B STIP1 STK10 STK11 STK40 STRA6 STRIP1 STRN4 STT3A STT3B STUB1 STX10 STX11 STX16 STX18 STX3 STXBP1 SULF2 SUMF2 SUMO2 SUPT5H SURF1 SURF4 SUSD6 SVEP1 SWI5 SWT1 SYDE1 SYF2 SYMPK SYNE2 SYNJ1 SYT7 SYTL3 SYVN1 SZRD1 TACC2 TADA1 TAF1 TAF13 TAF15 TAF4 TAF7 TALDO1 TASOR2 TAX1BP1 TBC1D1 TBC1D15 TBC1D17 TBC1D2 TBC1D20 TBC1D23 TBC1D2B TBCE TBK1 TBL1XR1 TBL2 TBX20 TBX3 TCAF2 TCEA1 TCF25 TDP2 TEAD3 TECR TEKTIP1 TENT5A TERF2IP TESK2 TEX30 TFAP2A TFPI TFPI2 TGFB1 TGFBR3 TGIF1 TGM2 THAP5 THRAP3 THUMPD1 TICAM2 TIGD2 TIMM10B TIMMDC1 TIMP2 TINCR TIPE1 TJP3 TKT TLE5 TLK1 TM2D3 TM9SF2 TM9SF3 TMBIM1 TMCO4 TMED10 TMED2 TMED4 TMED7 TMED9 TMEM106B TMEM117 TMEM120B TMEM134 TMEM138 TMEM167A TMEM181 TMEM184A TMEM184B TMEM208 TMEM214 TMEM258 TMEM259 TMEM265 TMEM38B TMEM39A TMEM39B TMEM41B TMEM45A TMEM50A TMEM50B TMEM91 TMEM94 TMF1 TNFAIP8 TNFRSF12A TNFRSF1B TNIP1 TNIP2 TNS3 TOLLIP TOM1 TOMM20 TOP1 TOPORS TP53INP1 TPBG TPCN1 TPD52 TPP1 TRABD TRAF2 TRAM2 TRAPPC10 TRAPPC3 TRAPPC8 TRIB1 TRIM11 TRIM14 TRIM25 TRIM33 TRIM41 TRIM66 TRIP11 TRIP4 TRMU TRNAU1AP TRPC4AP TSC1 TSC2 TSLIG1 TSNAX TSPAN13 TSPYL1 TTBK2 TTC3 TTC7B TUBB3 TUBGCP2 TUG1 TULP4 TUT7 TWF1 TWIST1 TXNDC11 U2AF2 UAP1 UBA1 UBA2 UBA6 UBAP1 UBC UBE2B UBE2G2 UBE2I UBE2J2 UBE2K UBE2Q2 UBE2W UBE3B UBN2 UBQLN1 UBR1 UBTF UBXN1 UBXN4 UFD1 UFM1 UFSP2 UGDH UGGT1 ULK1 UMAD1 UNC13D UNC50 UNKL UPF1 UPP1 UQCR10 UQCRC1 UQCRQ USP15 USP20 USP3 USP34 USP43 USP46 USP48 UTP18 UVSSA VAC14 VAMP3 VAMP7 VCPIP1 VCPKMT VDAC1 VEGFA VEGFB VEZF1 VEZT VGLL3 VHL VPS11 VPS13D VPS26A VPS37A VPS41 VPS51 VPS53 VRK3 VTI1B WASHC1 WASHC4 WBP2 WDFY2 WDR20 WDR26 WDR45B WDR48 WDR82 WDR91 WHAMM WIPF2 WIPI2 WNK2 WSB1 WWC1 WWP2 WWTR1 XBP1 XIAP XRN1 XRRA1 XXYLT1 YIPF2 YIPF3 YIPF4 YIPF5 YIPF6 YJU2B YOD1 YTHDF1 YY1 ZBTB10 ZBTB11 ZBTB17 ZBTB21 ZBTB34 ZBTB43 ZBTB7A ZC3H14 ZC3H18 ZC3H3 ZC3H6 ZC3H7A ZCCHC2 ZDHHC14 ZFAND3 ZFAND6 ZFAT ZFP36L2 ZFP91 ZFYVE1 ZFYVE16 ZFYVE26 ZMYND8 ZNF114 ZNF143 ZNF160 ZNF175 ZNF212 ZNF217 ZNF24 ZNF276 ZNF28 ZNF281 ZNF292 ZNF326 ZNF331 ZNF398 ZNF468 ZNF525 ZNF552 ZNF586 ZNF611 ZNF638 ZNF703 ZNF706 ZNF746 ZNF761 ZNF765 ZNF770 ZNF800 ZNF83 ZNF830 ZNF845 ZNRF2 ZRANB1 ZSWIM8 ZZEF1
